Gene lists read by software from the paper's tables and supplementary files (Rummagene). Names were converted to human gene symbols, whatever the organism studied; row order is not kept.

Genes (10): CARHSP1 DIAPH1 FAM120B LAPTM4A PFKP RALGAPA2 RHBDD1 SIAE SLC38A10 VDAC3
Column: fped-09-728462.nxml--Unnamed_5
Caption: three upregulated circRNAs (hsa_circ_0005389, hsa_circ_0000367, hsa_circ_0059571) and two downregulated circRNAs (hsa_circ_0058495, hsa_circ_0006608) were selected (**Table 3**)  Biological information of the selected five circRNAsSLC38A10SIAERALGAPA2VDAC3FAM120BCARHSP1RHBDD1PFKPDIAPH1LAPTM4A

Paper: PMC8592891
